Paper: PMC5579844
Gene lists read by software from the paper's tables and supplementary files (Rummagene). Names were converted to human gene symbols, whatever the organism studied; row order is not kept.

Column: v1.xml-Table_4-Target
Genes (6): PDE4A DIO2 GRM5 TSPO SLC6A3 CNR1
